Source: Rummagene, which extracts columns of genes from supplementary tables. Genes are given as human symbols even where the study used another organism, and not in the table's order.

Genes (1501): NUPR2 UBE2U SLX4IP C1orf116 SLC35F2 EFCAB14 SERPINE1 IL40 ABCA4 PICALM EPS15 CACNG4 PALMD PLSCR1 ANKRD31 GALNT2 HNRNPK EFNB2 SLC25A13 PXN SPRR2E GNAQ PSPC1 DSG2 PDLIM1 TSPAN14 ACAA2 MDFIC NKAIN2 CMTM4 TP63 NCOR1 AMOTL1 GAL3ST4 SPAG17 CACNG2 RHBDL1 BCAS1 FSIP1 SGMS1 EDARADD FASLG CLNK ACTN1 ANGPT1 MRPL33 ZNF648 DVL1 HIVEP2 SOCS3 AIM2 BUB1B TBX3 PIP5KL1 ABCA12 ADGRF4 ZBTB7C SH3PXD2A PRKAB2 PLEKHG6 CDH2 SAA1 ISM1 SAMSN1 ST6GAL1 PTPRD SERP2 VANGL1 ZNF532 JUNB ZCCHC3 SLC16A12 UQCRHL NECTIN4 SNTB1 TNPO3 ZNF503 LRRC37A3 MRC2 TPST2 ARHGAP1 HSPA4 VAV3 PAQR9 COQ8B GSK3B TBC1D2 CYP1B1 SSH3 AMN1 MPZL3 ENTREP1 PKN2 GPX4 PLPP2 PPARGC1A FAM3C MOB3C TMEM138 ZFHX3 NAV2 CRTC1 FMN2 CHRNE DCP1A NDP CDCA7 CBLC SPATA31D1 P2RY2 MCF2L2 ZNRF3 CHST15 BDH1 SYNDIG1 IFT81 FAM151B LZTS2 PIK3R3 ID3 EDIL3 ZPLD1 KIFAP3 APOBEC1 ELF1 ERP27 CDC42EP2 EPHB2 RSRC1 EDEM1 UBE2V2 PLEKHM2 EDAR TMEM45B SEMA3F FOSL2 SMYD4 DDX47 NMU RAPGEF1 CHST12 CWC22 UQCC1 FGFR3 SOS2 SH3YL1 KMT2A TRMT61A GLTP OPRK1 ZMYND8 PBX1 CDH5 LMNA CTDSP2 USP40 ATP9B CLDN23 BASP1 RAB4A SMAD3 SLC46A1 RP1L1 TFRC NMNAT2 CASZ1 DIAPH1 RNF217 ATRN BCOR AFAP1 ADGRG7 KLHL29 CFDP1 NDFIP2 B4GALT1 GPR149 PERP YWHAQ STARD13 RIC3 ADORA2B IGF2BP3 CEMIP2 RAP2B BCL9L TFCP2 TMEM265 RAPH1 THSD4 TNS3 OSBPL1A CDH26 EPAS1 DLGAP1 USP28 F2R KLHL2 NRM SMU1 MRPS22 HUWE1 DRD2 SUDS3 RGMA FEM1B PLXNB2 SERINC2 FIG4 PPP1R36 CCDC80 SLC20A2 RPTN SGPL1 AHCY SLIT2 PLD1 RABGAP1 SCAP PDSS2 ARPC2 ABLIM1 WDR37 YBX3 BCL2 LIPC ATP23 SV2C MAP3K4 WWC1 ADAD2 EPB41L4A ADRA1B OPN3 ZMIZ1 PLEKHG3 COL4A2 TMEM52B DDX31 KAT6A PRODH MKNK2 B4GALNT2 BCKDHB GAS7 LEP TMPRSS11F BLVRA IL16 CDH13 ANPEP KIAA1217 RAD51B OR6S1 PGPEP1 PARG DRAP1 ACKR3 AHNAK IMMP2L NDE1 DYM ABCB9 SOCS5 ONECUT3 EHD2 FNDC11 CPED1 RNF4 CCDC122 ARK2N FTSJ1 MYOF ARHGAP29 HPGD EPYC MR1 SLC25A45 IL4R ACSL3 IL1A ZNF697 PTPN3 UBE2G1 TGM2 ME3 CNOT12 DNMBP TENT4B SP4 CAST GPD2 SPRY1 EXOC4 PTGES LTBP2 VPS28 NID1 FTO DRGX S100A10 PXDC1 GOT1 PKIG CEP128 SLC4A3 KDM4A ATP6V1H AREL1 ANXA2 NDUFV2 PSD3 DPYD ITPRID1 ATP6V0A4 ANAPC1 IL38 ECT2L PPFIBP1 SLC25A4 CNRIP1 TNIK PRSS22 DNAJC5B DDX17 COLEC10 SMCO1 CDK15 ITGA6 ETAA1 SFRP1 FXYD3 KYNU OSBPL3 CRADD TUFT1 CLMN LY6D SLC24A3 CKAP2 LLGL1 CNIH3 IQCB1 MMP14 SHANK2 SVIL HTR1B COL4A6 PTPRF MEGF6 TCEA3 HECW2 ADAM28 PHLDA1 KHDRBS3 PIP4K2A KIF13A GNAI1 FAM20A BANP TBC1D8 CD109 DDIT4 PAMR1 LRRC1 CTNNBL1 BMF ID4 FBXO39 KCNIP3 SERTAD4 ZC3H15 LAMA3 FANK1 NDRG1 SORCS2 FJX1 PTPRM FOXK1 LOXL2 SNAI1 TRIM55 RPS6KA5 EXT1 CTIF FAT3 NKAIN3 LRATD2 CD200 ADRB1 SERGEF COG3 OSR1 PLEKHA7 FOXE1 FRMD3 EFCAB11 GCNT4 MRPS18A GALNT3 GSDME FERMT1 TK2 TP73 ST18 TBX19 LRP1 KANTR TTC7A LPAR1 CSMD1 STX2 SEMA6D PCYT1A CCDC3 SORBS1 LSM6 CCDC68 CCAR2 HAPLN1 TENM4 KRT39 KRT15 TNRC18 GPC1 DLEU7 KLF3 RGS2 FOXJ3 SLC35D2 CCDC57 NRCAM AMOTL2 SPO11 ITGB8 NAGLU CHCHD6 PDE11A DENND3 LAPTM4B EOMES FOLR3 BPNT2 SNN GSE1 HSD17B6 CDKN3 DNAH8 TRIM16 TRIB3 HADHB GCK ANGPT4 XXYLT1 SETBP1 MARK1 PTPRK TMEM38B SEMA3C GKN2 CITED4 MGST2 KLK6 WDR64 BLCAP DNAH5 ACP3 BTG4 BAHD1 PCDH1 NTF3 MYH14 TJAP1 PUS10 STON2 SCNN1A MLLT6 GNA13 CUEDC1 WASHC5 CDK5RAP2 MYRFL CBLN1 FRMD4B TGIF2 ITGA1 WNT9A HES5 CTAG1A SERPINB7 CMTM8 RDH14 RNF152 CPXM2 CYP27A1 AMIGO2 ADGRV1 TTBK2 KRT5 CCND3 NIBAN2 PKP2 ZDHHC1 FSTL5 WWOX NKX1-2 ADAP1 MAP7D2 PITPNC1 COBL ZNF395 XCR1 LNX1 TEKT5 FAM50B PLEKHA2 KRR1 UBE2H SLC22A16 HPS5 IER5L SGCE SNX7 SUSD1 PDGFD PLPP4 IL20RA CECR2 RUNX1 SNAP25 SORCS3 GUCY2F CD93 TOP6BL LMO7 TBL1X HEBP2 LIMS1 LNP1 SOCS2 LGR4 KLF13 SH3BP4 ITPKC UBAC1 IGSF3 VPS4B PRMT6 NCOA3 TBC1D23 PRKAR1B TBC1D1 ILF2 DNAJB1 ARL14EP DHX35 AK5 MAPK6 FAF1 SMCP GFM2 SHISA9 TBPL2 GALNTL6 ANXA4 TOX MTMR1 ANKFY1 SLC24A5 TAF1B CDH20 SNCA DENND4A MYO1E KRI1 PTGER4 KCND2 PISD DDX10 MET CORO2A SLC22A23 TSC22D2 CIMIP1 ZG16 AJUBA IKZF3 COL21A1 FAM81A LIMK2 ZNF326 PLPP3 P2RY1 MAML3 HOPX ABLIM2 CLINT1 BMP2 EPB42 OLFML2A SUSD4 EXOSC7 DACH1 TSHZ3 SORL1 ETV1 ATP8B1 PIK3R1 ATF1 ARFGEF3 PJA2 ARHGAP20 RBM38 GGA1 NDST4 TGFA MTURN AFAP1L2 PLCZ1 TASOR2 SMIM13 SPTBN2 RFX2 INPP4B FAM171A1 ENDOD1 TOX2 C8orf74 BDKRB2 CDKN1A LRRC8A CAMK4 MPZL1 MRPL1 SLC6A15 MRTFA GPR141 MTA2 FGD2 ATF7IP2 NFE2L2 PTPRZ1 SLC29A3 ELFN2 AGBL1 GBF1 BICRA IBTK PRXL2A NR3C1 CARD11 PUM1 PLEKHA5 CTAGE1 C6orf89 NOTCH3 ADRA1D FREM2 SMIM35 PPP1R13L ERAP1 CHLSN IGSF9 STAM2 C1GALT1 LSM8 ANKRD1 DCLK1 PFDN2 POLR1D MRM3 RNF24 KANK4 TMEM40 CERS6 CRKL CD180 FGGY ARHGAP42 ZNF219 CYP7B1 MOV10 SLC38A6 SYT8 CCSER2 FKRP TANC1 ACOT7 HS6ST1 KRT80 LPAR3 FMN1 USP9X CCDC71L LPP CPA5 LRRC8D IQGAP1 TNFRSF21 NUP155 CCDC170 TMEM214 CABP2 CIITA NEK8 RTEL1 ENSA NSMCE2 ITSN1 ARHGAP23 VWC2 RNF43 ATP6V1B2 SSH2 CIROZ EED PPFIBP2 LAMC2 FOXJ2 NICN1 MED24 C2CD2 MED27 RB1 GRHL2 PTK7 MTRF1 GMDS TBC1D14 FGFR2 TMEM67 GRHL3 MID1 MARVELD1 CEBPA KIF5B SDC1 ZNRF1 MRTFB TXNRD1 CAPN1 ACAD8 KPNA6 KLHL13 VAC14 PHF21A PATJ ANKH ACSL1 DNM1L ZNF706 CNTNAP5 PPP3CA TNFAIP3 CAMTA1 PDE6A SLC1A4 CD55 SDC4 BRI3 IQANK1 DYNLRB1 RTN4RL1 PREP YWHAZ HMGXB3 HR ZFAT KAT14 INAVA WNK3 RADX PEBP4 PNMA8A KPNA7 PITPNM2 CDH3 METTL21A FAM9C SRC GARNL3 NPFFR1 PHGDH ATXN10 NR6A1 VPS13A KIF13B GCNT1 HM13 MUSK SSX2IP LPIN1 PAG1 IHO1 PLLP MN1 PALM2AKAP2 MBOAT2 RPS21 WDTC1 SLC28A1 MYO16 ZHX2 PIBF1 PLXNB1 TRAM2 PRKCE PTPN1 GNA15 IRF2BP2 FAT4 POLI USP22 RAPGEF3 RSU1 KIAA1671 NR5A2 AIPL1 GPNMB MICAL2 MAP2 TACC1 RCC2 MMP2 BBOF1 VANGL2 CD47 CPVL AEBP2 TMBIM6 ANKK1 NBAS CLDN4 SH3GL1 KSR1 SIK3 PRTFDC1 TIAM1 ARHGAP26 NGF SH3RF1 AKAP9 PPP2R2B CALN1 ASCC2 DHX15 TRAF7 EPB41L4B EFEMP1 MED4 TMCC1 NEDD9 SAP30BP SPP2 IQGAP2 PLSCR5 SNRPD3 NDST1 ZCCHC2 CCDC102B JARID2 CD163 SYDE2 LAMA5 CPEB3 PTPN14 ENTPD7 ZNF398 BCAR1 SDK2 TRIM29 MPPED1 NTRK2 TOM1L2 ATP2B4 RIPOR2 RAB40A DNAJC17 JCAD GABRR3 MINK1 MYCL PPP2R5E CDC42BPB TPD52L1 XKR7 ADGRL4 PRNP ARID5A S100A11 S1PR5 PLXNA1 PLA2G4A DTNB FHOD3 TMEM38A DUSP4 SEPTIN9 USP31 TADA2A PSMG2 NCBP3 FAM120B SNTG1 PRMT8 RAD51AP2 NHSL3 RANGAP1 CDH23 NTM PLCB4 GJB5 TACSTD2 MICAL3 MB CAVIN4 CTNNBIP1 TEAD1 MAJIN DCAF4 RAP1GAP2 OR1M1 NSD2 MCU NUDT13 PAK5 SCARA3 SLC37A2 TAOK3 PDE1C LYST KCNQ5 KSR2 SEMA4B RAB31 PKM SPPL2A NOBOX MERTK PTPRR JMJD7 CAMK1D TRAF4 TCF4 WHAMM ABCD2 LFNG TACC2 EGFR ARRDC2 CREG1 DHRS3 CCDC196 PLCXD2 PLEC RIMKLB EPHB4 CD96 TTC28 PLA2G5 ARK2C BAG3 JUP IL18 MYOT PLXNA2 ESRRG YAP1 OR2L13 EIF4E3 ALDH1A1 PAWR R3HDM4 CDC42SE1 PPP2R2A ADAM9 SRI DAAM1 MMP28 ASB2 BICD2 MINDY2 ZNF281 TICAM1 CCR7 FHIT XYLT1 PPP1R2C SGPP1 ZNF133 C4orf33 EEIG1 MMD MACROD1 CAMK2G FANCC NECTIN1 HDAC7 TENM2 CALML3 OR1F1 ITPR2 IL1B RASSF5 RPLP1 SMURF2 SNX31 TSPAN1 IER2 CHRM2 UST FIGNL1 TSKU COQ4 FAM110A KCNK5 HSPG2 MYEOV GSG1 BTBD16 PCDH8 AK4 PNKD EHF ZC3H3 KALRN MAL2 MMP9 EHD1 TM4SF18 RBMS2 PLEKHG4 HCAR2 MYSM1 DDX3X MAMDC2 INPP4A RREB1 MSR1 CLDN16 SQSTM1 ERRFI1 FEM1A TCF12 BAP1 VEGFA TNS4 RANBP9 KCNMA1 EYS CMIP DCUN1D3 TJP2 VWA7 SCG2 AGA AURKB EXD1 PLEKHA1 SHB C1orf21 NRSN2 DOK7 HBEGF ERCC4 MGAM BNC1 SHOC1 PAX7 FBXL20 PPL PFN1 SERPINB1 NRXN3 CDH4 DDB1 INTS7 PRKCH B4GALNT4 ARRB2 ABCA1 NABP1 ORAI3 NID2 ERG P4HB PTP4A1 ECHDC3 CYSLTR1 SLCO3A1 PDHX MTSS1 DHRS9 DNAI7 MIDN XDH SLC25A47 KDM2A NCALD PCED1B DOK5 RNFT2 SPNS2 SLC67A1 ANKRD22 RHOH STN1 DAB1 KLHL36 CSK P3H2 CCDC85C DST TES NFIA ELF3 ALDH3A1 ATP10D ELAVL2 RAB10 NIBAN1 CTDSPL ZMAT4 ETV7 GATAD2B PRR5L KAT8 ERCC1 AZIN1 CCDC190 ST3GAL3 TNFSF8 CLDN17 C10orf143 CDC42BPG PPP1R12B FNIP2 CAPZB TBC1D19 CSTA NOLC1 CLDN1 MMP12 CNKSR3 PSMA6 COL6A3 TOGARAM2 FST FAM178B UNC5A GSN RRP12 EPB41L1 MBL2 ZNF184 GRIN2A SERPINF1 CDIN1 HES1 TFCP2L1 HEG1 TANGO6 FBXO9 MECOM ATP2A2 CMTM7 PARD6B DUOX1 SEMA3A TXNRD2 SIN3B CEP97 NEDD4 TOMM20 PCSK6 KRT7 RASGRF1 SLC24A4 KDSR WASF1 DSP HRAS ASTN2 DISP1 TG ALDH3B2 PAFAH1B1 GNL1 CDH18 CELA3B PCNP SIGLEC15 ACBD6 TERF2 CLDND1 SSR3 STOML1 MYO3B RB1CC1 CDH1 SAMD4A TPST1 WIPF2 DAPP1 CORO2B ADCY1 ARL4C MTCL1 MCC KLHL1 TXNDC17 SYN3 EFNA5 OSCP1 ST6GALNAC2 RNF38 CD9 SCEL C5orf63 COA1 TNFSF18 IRF6 UFM1 IFFO2 DYRK1A CDC42 ALCAM HECA NKD1 ADK CSPG4 SPRR4 PTPN12 ANAPC7 BCAS4 RCSD1 DNAJB12 ATP2C1 ANKS6 NFE2L1 SH3TC2 PIK3C2B ATP1B1 TFPI2 SYPL1 FLOT2 RALGDS PRDX3 STEAP3 PSPH FETUB ZBTB7B ATP6V1E1 SPRED2 CORO1C TRMT10A RIT1 ARFGEF2 MICALL1 UQCRC1 NWD1 CLEC2B SLC20A1 CLIP2 INO80 CMSS1 CHSY3 RASSF10 BCL2L1 CCSER1 SRP68 WNT7A ZNF367 EIF4EBP1 LAPTM5 ABCD4 TMC1 FOXB1 SERPINB2 ACSM6 KDM4B TBL1XR1 BBX VSX1 FBXO27 METTL18 YTHDC1 PLOD2 SYK JDP2 PTCHD4 SPARC AIFM1 ATP11C TMCC2 FGF1 SEM1 HIVEP3 SYNPO2 NUAK1 EMP2 PKP1 HSD17B3 TAB2 EYA2 ST7L HS3ST1 KLF4 SPTLC1 DGKA NXN MYLK TFAP2A SPIN1 FHL2 PLB1 ANKRD55 GRAMD4 GRM7 ARHGEF4 NEGR1 STXBP4 SIRPB2 MACF1 AKAP6 CYB5B APOBEC3G GML ITGAL ACTL7B STON1-GTF2A1L CAB39 BACH2 SLC14A2 ORC2 PFDN4 ABCF1 STRIP2 SNX9 CISH DAD1 ARAP2 ATP1A1 DNAJB2 PDZD2 TMEM158 SMG9 WNK2 HEATR4 ARHGAP27 CFAP263 PGS1 FNDC1 COL28A1 SLC48A1 SCNN1B ZBTB7A BRMS1 CAMK2B PSEN2 ALDH3B1 ARNT2 UBXN10 ARAP3 TEAD3 MBD6 OR9G1 ACOT11 PROM2 TRERF1 GSR FOXP1 ARMC8 BUB1B-PAK6 ZNF704 MEIS2 GTF2IRD1 RNF216 FAM25C WDR91 RETREG3 INAFM2 PRKCA WNT10A FBXO32 SRSF3 RBBP8 FAT2 FYB1 ZFAND6 NEDD4L TFAP2C GON4L RARG HNRNPA3 FGD6 RXRA ARHGAP17 GAREM1 LMTK2 SERPINB12 SLC1A3 ARL13A TFDP2 MAPKBP1 CXCL2 RILPL1 HOMER3 ABTB2 BTBD3 PRSS38 AZIN2 MTX2 MAML2 DUSP5 AMER3 NDUFAF5 ARRDC1 RALGAPA2 FAM53B ANK3 COMT STK24 ETV6 VGLL2 DEFB1 COL18A1 PXDN SMAD6 NAMPT CELF2 TAFA2 KRT19 SPATS2L FMNL2 STK31 XPNPEP1 GALNT14 HK1 PRRC2B DCBLD2 MZT1 CASP14 RBMS1 APOLD1 PCCA TPBG PHLDB1 SC5D PER1 THADA TRPV4 TMPRSS7 IQCJ-SCHIP1 ADAM17 PIK3C2A STAT6 HCAR3 NHS ACACA PTGER2 BHLHE40 DAB2IP PJA1 ANKRD2 NDC1 SDK1 VEPH1 LGALS7 QNG1 SPTLC3 SPTSSB TLE1 UBE2E2 CDH11 KCTD3 PRR16 RNF144B CHD9 CYP24A1 ALKBH8 CAV3 SPRR2F ZP3 CASQ2 TLL2 SIKE1 ZBTB20 PWWP2B FAM241A TMEM250 CRPPA LAMC1 CACUL1 HES2 SLC9A9 TET3 NPTN MEAK7 IER3 CLASP1
Column: supp_gad.306241.117_Supplemental_306241_TableS3.xlsx-3a-Unnamed_3
Caption: Supplemental Material

Genes (32): MMP28 ARHGAP26 MYO16 RPS6 RECK ZNF474 AGMO PIAS1 MGST1 TLR4 SPIRE1 SDR16C5 AOPEP SVIL LPP ROS1 COL21A1 METTL15 ATP6V1H PLLP RGL1 DAP COL4A6 GAREM1 CDH2 CLDN8 CPEB3 TMEM200C CORO1C PGLYRP3 PRR16 NCAPG2
Column: supp_gad.306241.117_Supplemental_306241_TableS3.xlsx-3b-Unnamed_3
Caption: Supplemental Material

Genes (357): CDC42BPG MINK1 PLD1 PPP1R13L NDE1 KLF13 ZBTB7A SDC1 PPL SLC48A1 EFEMP1 SPTBN2 ZDHHC1 AMIGO2 MPZL1 SLC20A2 LAMC1 TXNRD1 AHNAK ADORA2B PLXDC2 SH3PXD2A PWWP2B SHC1 ITGB6 EHF CHLSN VAV3 FSCN1 ACTN1 ITGA3 TNFSF10 PTGER4 CCDC3 SH3RF2 HOMER3 CRKL RETREG3 RNF144B AMOTL1 THBS2 PXN RXRA ITCH EGFR PHF13 PCNP S100A2 WNT10A DYRK1A TINAGL1 DUSP4 GALNT2 DLG5 FAM110A ERAP1 NEDD4L PROS1 TJP2 MANBAL SPARC NRM JUNB NIBAN2 IRF2BP2 ATP1B3 KDM2A PTPN1 CNOT12 MYH9 HIVEP2 MBD6 IGSF3 CDC42BPB LAMA3 ENTPD7 DSG2 ITPRIP SSH3 PRKCH TSN NAV2 RCC2 EEIG1 SERPINB13 SERPINE1 CFDP1 AMOTL2 RARG STOML1 EXOC4 EFNB1 BHLHE40 TMEM138 MAPK6 MOV10 OSMR HADHB COL7A1 LY6D EXT1 TEAD1 KRT15 RNF152 FBXO27 IGSF9 ARPC5L SERPINF1 IER3 SLC2A1 WDR54 TMEM40 TRIM38 IL6R SSH1 SEMA4B STOM MPP7 ABLIM1 LSM6 MBP CITED4 B4GALNT4 SEMA3C ITPKC LAMA5 ENDOD1 PLXNB2 ZNF589 PLEKHG3 TP63 LZTS2 NDST1 ZNF281 FGFR3 LRRC1 PTP4A1 FOXQ1 INAVA CAB39 TAB2 LIMK2 CAPN1 KRT80 FAT2 VANGL2 ST6GALNAC2 CXCL2 GSG1 CCDC88B ITGB4 CSPG4 AKIRIN2 NHSL3 PLXNB1 BASP1 KRI1 RANGAP1 S100A11 NEDD4 ZNF395 CEBPA GNAI1 SDC4 DNAJB2 TNS4 LTBP2 EHD1 GSN SLC39A11 ATP2A2 NAGLU TSKU GPD2 KRT5 GPC1 ANKRD22 ACOT7 NUAK1 DLGAP4 AEBP2 LAMC2 HK1 PHLDB1 PLEC KIAA1671 PRORP CMIP LYPD6B ALDH3A1 CDC42EP3 ATXN10 DNAJB1 RIN2 TCP11L1 EMP2 IFFO2 MYLK BCL9L LGR4 RHBDL1 BNC1 BCL2L1 BICD2 RGS20 SMAD3 PTPRE DUOX1 FHL2 PNKD EHD2 PTGES MICALL1 SOX7 MTA2 KCTD11 CCDC85C GRAMD2B WNT7A MRC2 PRNP TES ZP3 DHRS9 RNF19B MTMR1 WHAMM XDH SFRP1 ORAI3 SEMA3F VDR UFM1 XPNPEP1 GAL3ST4 KRT19 PISD ARHGAP1 COL18A1 SYNE1 HSPB1 MMP14 COMT GADD45A FGD6 SERINC2 FBLIM1 DGKA SIRPB2 FERMT1 GSR MMP28 TOP6BL CD9 PTK7 ITPK1 ABCA12 MAPKBP1 ITGA2 PHGDH ANAPC7 NFE2L1 DUSP6 GLTP TBC1D14 SCAP ARHGAP23 CAVIN1 SPNS2 STK24 ARID5B LGALS7 TEAD3 ATP1A1 ZNF219 DCUN1D3 MRTFA MACROD1 TNIP1 TXN2 KLK5 LMTK2 CNTN1 PALMD CISH GNL1 UBE2G1 SOCS3 PCYT1A CDH13 PSMD7 IL1A CTNNBIP1 MKNK2 GTF2F2 CDK17 TJAP1 COL4A2 LIMA1 CALML3 NIPAL4 GPNMB DAPP1 ALDH3B2 CBLC PTK6 PROM2 STIM1 FBXW2 MYNN CORO1C TMCC1 PDLIM1 SLC1A3 SH3GL1 NFAT5 SLC1A4 OAT ATP10D YTHDC1 BRMS1 CSTA KIF13A MARVELD1 TRAF7 PTPRF SLC16A5 PCCB SMU1 ATP2B4 IL1B DDB1 RALGDS S1PR5 ACTB STAT6 ARHGAP10 SYPL1 BLCAP GNA15 ZCCHC8 BCAR3 PHC2 TBC1D2 EPAS1 JMJD7 GJB5 NMT2 PLEKHG6 DST PIK3C2B ANKRD11 SPTB CHCHD6 FOLR3 KDM4A CYB5B
Column: supp_gad.306241.117_Supplemental_306241_TableS3.xlsx-3c-Intersection_of_KMT2D_lost_peaks_and_consensus_p63_binding_sites
Caption: Supplemental Material

Genes (850): PDIA6 AEBP1 CHST6 ICAM1 PTK7 PTPN23 RGS20 CXCL10 DUOX1 MAP3K14 TRIM8 SQOR MCM6 RARG CDC20 GPC1 KCNIP3 DTX2 RPL39L MOCOS MACROH2A1 ISM1 ROBO4 SUN2 RAB38 NQO1 NBPF3 EIF4EBP1 CAD RIN1 MANBA FAH TCF19 FOXP1 ELMO3 ITGB4 HDAC6 TXNDC12 HSPG2 RIPOR1 FHOD1 TBL1X PRMT2IP CDCA7 IDH2 IKBKE RHBDF2 NRCAM CAMKK1 ODF2 ADGRA3 BMP1 TROAP VWA1 LOXL2 CKAP2L B3GNT3 BCAR1 DOCK11 MMP9 COX6B2 CHST15 ARHGAP27 IFNAR2 CELSR1 RAD54L KLHL2 DOCK10 PHTF2 PSMB10 SLC16A9 ESRP2 DAB2IP CCDC88B TSKU ADAM8 RFC2 ITGB2 TNIP1 IL6R ALDH1A3 TREM2 MOXD1 ERAP2 GIT1 APLN COL4A2 CNTN1 TSPAN5 KIF18B FKBP9 TK1 BLTP2 CISH PROM2 NRM SPTBN5 MAP3K12 GALE SLC12A4 LRIG1 MICALL2 SAPCD2 CCDC8 PLB1 NAPRT H2AZ2 DOP1B G6PD CANT1 CSMD2 KIF12 SACS HIVEP3 LIPE UST CPT1A MRC2 CIT MRGPRX3 MAPKAP1 UGDH LMNB2 L3MBTL1 FADS2 PCSK9 STRADB XYLT2 ABR CNOT11 TSPAN4 TNC MICAL2 ORC1 LCAT OGG1 SCARA3 FGFR3 IFNGR2 VEZF1 PLAT LAMB2 CEP55 ARHGEF19 C3 CYYR1 HAUS4 CENPE ANO1 MAMDC2 IL10RB PRC1 F2R BLM PLLP WWC3 TMEM132A PKP4 ARHGAP23 TINAGL1 ADIRF VEGFC SPRED3 ANLN CCBE1 TOPBP1 USB1 SLC2A4RG USP28 LDLRAP1 HTRA1 TNF TOP1MT SPTBN2 WDR76 SNX29 CAMK2B CNTNAP2 MEGF8 PATL1 ST14 IGSF9 SLIT2 SDR16C5 MYO1C ACADVL FOXA2 FHOD3 TSPAN15 PAK6 DPYSL2 GBF1 CYFIP1 TMCO1 BIRC5 RHOB LRRC75B SYNE3 PLCH2 MTOR KIF20A LTBP4 GOLGA7B FGFBP1 IQGAP3 HOOK2 UBALD2 MCM7 WNT10A CD47 PLCB3 LPAR3 LTBP3 SLC9A1 CNOT12 MYBL1 PXK SMTN PPM1A KIF15 ABHD17C TUBA1B MTCL2 HNRNPUL1 POLD1 SYT7 PHLDA2 TGFB1 EMP3 IL17RE MMRN2 CBR1 MCM3 KIF14 CAB39 MYBL2 FIGNL1 CX3CL1 MYO19 BARD1 SERPINF1 ABCC3 RAPGEFL1 MCM5 ARTN AQP3 AZIN1 NAB1 FLII DNAJC6 ZNF33B MCAM SDF2 TAF6 SGCE CCNF FAM111B GPRIN1 SLCO3A1 TEF CCNB2 UBE2D4 LTBP2 PRDM8 LRP5 ASAP1 KRT15 CTIF PHF19 FUT8 CPAP ETV4 AURKB BUB1 FRMD4A NFATC4 KLK5 SCUBE2 DDX56 ABCC4 PTPRF GRHL2 SBNO2 COTL1 NES B4GALT1 CDC25B SLC37A2 EML2 LASP1 CTSS KLHL36 DLG5 LRP8 CENPI TCIRG1 TRNP1 CRKL DCAKD NRGN TJAP1 PRR11 NRP2 SLC20A1 SAA1 FAM114A1 SMARCD1 MYO1D IL4R FEZ1 MFSD6 STEAP3 TRIM47 PSME1 HAS3 CREB3L2 HIP1 ERAP1 CABLES2 CDT1 EIF4E3 NCAPG2 MTSS2 MAPK13 MMS22L SUV39H1 NUSAP1 PIF1 RHOBTB2 RAPGEF3 LLGL1 CLIP2 GGT1 NUAK2 DDX11 DAZAP2 SACK1D CWH43 CPNE2 SLC46A1 ARAP3 TMEM200A MYCBPAP CUEDC1 SLC2A6 MST1R C1QTNF6 MCUB RIN3 HR ISYNA1 CALHM2 ARSB AKNA TRPV3 P2RY2 LAMA5 ATF6 DUSP7 UCN2 BLMH TRAM2 GDPD5 NBEAL2 TICRR IDS KREMEN1 CCDC92 SLC43A3 RPS6KA2 SHB DDR1 DHTKD1 SLC9A7 UACA HPCAL1 IL27RA CTNNBIP1 CDKN3 SPRY4 SPAG5 CCNI VDR TPCN1 TNK2 TOM1L1 ANPEP MCM10 IRAK2 GALNT1 NFKBIA TOP6BL WDHD1 CTDSP2 ADAM15 NUP214 NIBAN1 TSPAN9 FBLN2 EPCAM TMOD2 EMP2 S100A3 PSTPIP1 PINLYP NUP54 SEMA5A LARGE2 PAFAH2 STXBP1 BOK MELK MKNK1 PSD4 CHTF18 C1QTNF1 PTMA KDM1B GINS2 DENND2A PLEKHG4 GTSE1 SLC27A1 MYO18A PITPNM2 ATP6V0A2 LSS KREMEN2 MELTF HNRNPH3 ELAVL2 CLSPN H2AX AHDC1 SKA3 PEG10 MED12 TACC3 CCHCR1 ARRB2 NFKBIE MAP3K6 MSLN HDAC1 DTL CSPG4 STARD4 NTSR1 ACER3 MRS2 TAGLN2 HMGCS1 MAN2C1 CTSZ IL32 TFCP2L1 BDKRB2 GRK5 HSPA12A ITGA3 CLDN11 MAN2B2 ATP2B4 NSD2 WASHC5 PARP1 ZBED4 TBCD FOXM1 AKR1B1 P4HB MCM4 MROH6 ATAD2 RGS3 LCP1 KIF22 PRKCH STING1 TONSL CORO2B ZNF33A MOB3C NADSYN1 PSMB9 TIPRL SOX7 UBE2C LCMT2 XDH TP53I11 ANXA6 LMNA DISP2 GALT FHL1 TMEM164 SGSM3 TNS3 TMEM54 SYNGR2 NCBP2 SYNJ2 NAGS HJURP PRXL2A PSMG1 ARPC1B GAPDH RANGAP1 BORA MRPS27 FXYD5 NFKB1 SERPINE1 POLA2 ROBO3 PCNX3 TAPBP PDGFA ATG16L2 SLC29A1 CEP192 SHROOM2 SORBS3 ANTXR2 PER3 GRB7 FANCD2 PKD1 PDIA4 HS3ST2 RBBP7 LIF PEX26 EHD4 WDR62 CCDC9B XPC BIRC3 MAPKBP1 IRF1 SH3TC1 ZNF589 CEP85 FAM20C CAPN2 FAF2 PHGDH KIF4A CSF3 CCNJL IRF5 KIF2C CERCAM DENND3 SLC16A13 WNT7A FUS MMAB JPH2 NCAPD2 TMBIM6 SLIT3 MKI67 SLC9D1 APOL6 PTAFR MCM2 OLFML2A VSIR NHS CTNNAL1 EPHA1 CASP7 ZMIZ2 SLC35D4 CHRNB1 EHBP1L1 SEMA3D CAT TXLNA QSOX1 PRSS12 HOMER3 HNRNPUL2 SYNPO ZMYND11 PLS1 DNMT1 MYOF ACOT11 SIPA1 SCN4B COL5A3 CENPA DLK2 INF2 ARHGEF40 TOP2A GPX2 IMPDH2 SLC39A13 PTGS1 GMPPA ECHDC3 API5 TRPM4 GPR176 TUBGCP4 IL1B PAQR4 NRK S1PR3 PLP2 RELL1 TMEM40 KMT2D PLPP2 TSPAN1 CORO2A TCOF1 ARHGEF17 CD276 SLC1A3 FAM107B ZP4 CD82 GSDMD TUBG2 L1CAM PHLDB1 CIP2A ZC3H7B TBC1D1 JADE2 ARHGAP25 CBX5 ST6GALNAC2 ASF1B EEF2K PABPC1L MGLL TJP2 SSH3 C2CD2 COL16A1 WSB2 CDC42EP3 TIMELESS TAPBPL GAS6 CROCC SERINC2 CORO1A NFKB2 TIPE1 PIK3CD RBL1 MBP EIF2AK4 OGDH ENAH LAMP1 CMIP ZNF268 APOBEC3G ARHGEF16 NFE2L3 SELENON APCDD1L EI24 CDC45 UHRF1 SERTAD4 ECHDC1 THY1 NOL6 C2CD5 ESCO2 ZNF41 AFAP1 ST3GAL5 PDGFB C5 POU2F2 QPRT RAP1GAP2 OLFML3 MTDH TMEM106C EMP1 ITPR3 DESI1 KIFC1 TTC7A SEMA4F KNTC1 PRPF40B DSCAM CARD11 ESPL1 HSP90B1 CDC23 GLIS2 INHBA PLXNA2 CELSR2 CDCA5 ARVCF DAG1 MET TNFAIP2 IDH3A CDH11 IGFBP7 RAPH1 RECQL4 HMGA2 SLC1A4 AFAP1L2 IER3 CLMP FLOT2 SLC26A6 LRRN4 QPCT HEG1 THBS2 BTBD2 SH3PXD2A MAP4K2 ADCY3 CNTNAP1 SLC7A5 TRIP13 COL22A1 FGD1 KIFC3 COL8A1 BID MORF4L1 CORO6 DEPP1 SLC25A22 SSBP3 TMEM229B NFYB SLC27A6 DOCK6 ARHGDIB KCNS3 LOXL1 VNN1 ZNF25 POLE MVD MBOAT1 COL18A1 GPR153 PEX6 SCPEP1 SYTL1 ACSS2 PGD EFS CYB561 NT5E DNAJC10 ZMIZ1 RNASEH2A CDC6 COMMD9 ARSI FBXO27 CDCA7L MTMR1 OPN3 FMNL3 PKMYT1 ATP8B1 SEMA4A FBN2 STMN3 MOB3A ECE1 HCLS1 CYP27B1 CARHSP1 ZC3H12A CDK1 PLCD4 LGALS1 SH2B3 RARA ITGA5 GPSM3 LRRK1 CTC1 RELB TMEM265 KANK2 SHMT1 SEMA3B FASN LMAN2 MYH15 TNS1 SLC44A2 IQGAP1 BACE1 TOMM34 ACAT2 LMX1B PLEKHG6 RAB1A ARRDC1 NASP FADS3 CDCA8 DCUN1D1 ABHD3 CEP164 EPN3 SMARCE1 PFKFB4 SEC14L2 FANCI TYMS STRIP2 PLK1 RASSF10 GPSM2 JAG2 PDCD1LG2 HMGA1 MDC1 ST3GAL4 AGTPBP1 KRT18 PLEKHF1 CS LIG1 FANCG ANKRD65 DLG3 MT2A COL1A1 RAB3B DMD
Column: supp_gad.306241.117_Supplemental_306241_TableS1.xlsx-Downregulated-Genes_reduced_with_shKMT2D_in_NHEKs_p_0_1
Caption: Supplemental Material

Genes (560): MARK2 HK1 L1CAM ABLIM1 ADAMTS12 KATNBL1 LOXL1 HMGA1 MYL9 YPEL5 FUZ COX6B2 SOX13 GLIS2 PLK3 TMEM43 XBP1 NGEF DLGAP4 UNC13D XDH SEC24D SHISA9 MRTFB TENM3 FGF11 PORCN PRICKLE4 RRAS GSE1 SYNGR2 ALDH3B1 FGD3 AZIN2 GDAP1 VAT1 MSLN DYSF SLC39A6 RNF128 FNDC3A ARMCX3 BIVM CRACDL AGPS STC2 VAMP3 ARRDC4 FOXJ2 CPNE8 TMEM123 CARD19 INPP5D VEGFA ZNF354A RAB3D IL21R ACSL5 B4GALT1 DQX1 NOS1 ESRP1 TTC7A ITGB7 TRIM8 NINJ1 P2RX6 OAS3 PLEKHA2 CEP20 B3GNT3 KLHL5 GALNT6 MRC2 MLLT11 ARHGEF16 SPARC TPM2 ARHGEF18 REPS2 QSER1 NEK6 CPED1 TXNIP ADAP1 PLIN4 TSPAN1 PHLDA1 IFITM1 SNX29 IL13RA1 EMP3 AHDC1 IGSF3 TLE2 PIK3IP1 PTGS2 BLNK FGD6 ARMCX1 KIAA1671 SEMA6B TGIF2 PLCH2 PTGS1 CYP27B1 UBTD1 PLEKHA6 CYP4F12 EPB41L1 SMARCA1 HNRNPUL1 NEURL1 HIF1A KCTD20 ATP8B1 TMEM139 APOBEC3F VDR PDE1C CNIH3 TSPAN15 FCHO1 ARHGAP19 BLMH MYO9B ZMIZ2 LPAR1 RADX CLIC3 TCEA1 SH3PXD2A RAB38 CLIP2 RMND5A RNF144B HOMER3 USP11 TSPAN5 FAM110A NAV2 MAPKAPK3 PLB1 TMEM63A PRDM11 COL16A1 ECM1 CD151 MARK4 PYCR2 HEXA TXNDC12 VANGL1 ZYG11B CLSTN1 ATP6V0D2 ASAH1 TMC8 CTSH CAPNS2 LTBP2 INPP4A COMT SCARB2 TCEAL9 TM9SF4 TMEM45A BAD RDX ZNRF1 CHRNB1 FHOD1 PYCARD SHANK2 SPOCD1 TOX2 RAP1GAP FGF1 NR2F6 PLP2 THSD4 TMEM265 NOXO1 GRINA CAPN1 COL8A1 ANKRD65 PTP4A2 DTD1 TNFRSF21 OAS2 UBE2L6 HAS3 NBPF3 SCRN1 HSD3B7 ERBIN LOXL2 GLDC CALU CCDC80 ROGDI GABARAPL1 IL1A SGMS2 ZMYND8 HEPHL1 RARG ACOT11 GGT1 SOX7 VAPA IFIT3 IQANK1 ELFN2 IL4R SMARCC2 PGPEP1 CCDC88B GNA15 STAU2 ZDHHC7 SHISA5 TAF1 CYSRT1 DENND2B GCNT1 EMP1 ELK3 MECOM CTDSP2 VDAC3 SLC17A5 TUBB3 LGALS1 TIMP3 FAM167A SEL1L3 SLC2A3 SLC37A2 COL9A2 LRRC8B TMEM125 MAP3K12 CMAS MR1 CTH TAPBP NID1 TMEM184A OLR1 RPL3L PLTP ADGRL1 ALDH3A2 IL36R SMOX SPEG NRP2 SIGIRR PPP1R13L PEG10 CNNM4 CLIC4 APOL6 SLC68A1 SSX2IP TFB1M SNX30 CRYBG2 TRIB3 GALC SUCLG2 SERPINA1 FADS3 ST13 LMLN SOCS2 SLC25A43 ELK4 PIGX TMEM92 TNFAIP3 DOP1B PTPRH KLF8 LRG1 CASP14 MAGED1 VGLL1 ACSF2 LAMB1 JOSD1 ME1 TM7SF2 KCTD11 RPA1 IL1B MINK1 SLC10A2 BFSP1 PADI3 ECE1 NOXA1 IGFBP6 GPT2 DEDD2 PRPS1 SLC6A9 SH3D19 EDNRA KIF3C FZD2 PINLYP KDM1B SERPINE1 RHOBTB2 PRSS21 PARP10 ASAP1 TAOK3 LRRC20 NFIX TRIM41 CCDC120 SLC27A1 AGR2 TMEM63B NR1D1 TLCD2 TRIM2 PLEKHA4 UNC13A IRF1 CERCAM DLG3 ATOSB MISP DTX3L FBLIM1 LOX PTPRF CANT1 CSRNP1 TPD52 RFX2 ICAM1 CLU ARHGAP10 PTGES SLC44A2 MUC1 ABAT RGCC EHD1 LAMB2 GNAI2 SLC46A1 SLC16A3 ORAI3 EEF2K HDAC5 NAP1L5 HOXA1 SMIM13 STRADB QPRT MED21 STAU1 PPFIBP2 CNTN1 MID2 SNCG IDS SLC29A2 GPSM3 TCN2 PRSS8 CD70 CRABP2 AMMECR1 WNT7A PRX LIMK2 DGKA MVP SYNPO LCP1 MAPK3 COL13A1 DISP2 MAML2 CA11 TMPRSS4 CYP2S1 COQ10B NTSR1 POLR1H DLG1 EHD4 HIP1 XG TMC6 RGS3 ISYNA1 HERPUD2 PRUNE2 SYT7 YEATS4 CORO2A CHP1 KCNN4 SERPINE2 TMEM167B SNX33 DDAH2 C3 SIRPA ACVR1 ACSS2 HES7 ARHGAP21 NDEL1 CCSER2 SEC14L2 PTAFR WFS1 FBXW2 CDA CDK16 ACADVL TENT5B ARID3B TRIM22 ETV1 C16orf54 SMARCA2 RIN1 FUT2 TMPO DENND3 FYCO1 FUT3 CDC50B PIK3C2B LIPE EFNB3 MAPK13 CALHM2 ASPH THRA LTBP3 AFAP1 TADA2A VWA7 SLC35A5 KANK1 STING1 HSPG2 RARA DFFA NLRP1 PAQR7 SLC1A1 RASEF CCND2 PRRG4 PYGL PXDN APCDD1L CAMK2B PTK7 MAP2K2 ASNS RGL3 IFIT2 OAT CAMK2D FRRS1 TOP6BL TUBGCP3 OLFM2 DLC1 SLC7A8 OAS1 PHF5A CA12 SQOR ATP9A ARMCX2 LYPD5 CREB3L2 PCK2 PIK3CD FBN1 LRP1 CUEDC1 ZNF467 SAT1 MINDY2 PROCR SNCA EHD2 IGFBP7 LARGE2 YWHAH PGF MRPS10 MAPKBP1 ADM2 ARHGEF40 ABHD4 DAG1 AFF1 ADAMTSL4 TRPV4 FRMD4A CDC42EP5 CCBE1 ABCA1 KPNA4 RAB17 DEK JAK1 MAP1A CASP4 KMT2D PREX1 GPNMB TJP3 TNFAIP2 ANKRD22 SEMA3F OASL PAK2 EFNB1 AIDA PLEKHG6 LGALS3 TMT1A GPR176 FBXO27 NUPR1 RGL2 IFIT1 CHD3 RCAN1 SH2D3C SHROOM3 SLC35A3 MRPS7 DOK7 RANBP9 CPPED1 THOC3 CPA4 SEMA3B ALDH2 ZNHIT6 EPS8L2
Column: supp_gad.306241.117_Supplemental_306241_TableS1.xlsx-Downregulated-Genes_reduced_with_shKMT2D_in_HaCaTs_p_0_1
Caption: Supplemental Material

Genes (132): HNRNPUL1 MRC2 CNTN1 PTK7 EMP1 CALHM2 RHOBTB2 TMEM265 TTC7A TNFAIP2 LOXL1 TSPAN15 CTDSP2 ARHGEF40 COL16A1 CCDC88B CREB3L2 MAPK13 IL4R LIPE SH3PXD2A IGFBP7 LCP1 PTGS1 L1CAM FRMD4A VDR SYNGR2 B4GALT1 STRADB MAPKBP1 ACADVL TSPAN1 TSPAN5 APCDD1L HIP1 DENND3 DOP1B CANT1 CUEDC1 PTAFR DISP2 GLIS2 GGT1 WNT7A CAMK2B ICAM1 RIN1 CHRNB1 EEF2K XDH SLC27A1 CCBE1 CYP27B1 SOX7 SNX29 ACSS2 KDM1B HMGA1 HSPG2 SERPINE1 COX6B2 LTBP2 PLB1 STING1 QPRT RGS3 ECE1 TRIM8 IL1B LGALS1 ACOT11 C3 LARGE2 TXNDC12 EMP3 HOMER3 NBPF3 GPR176 PTPRF ANKRD65 EHD4 B3GNT3 PLCH2 ARHGEF16 PEG10 KMT2D PINLYP FADS3 IDS TOP6BL PIK3CD RARA APOL6 BLMH GPSM3 AHDC1 IRF1 LOXL2 ISYNA1 DLG3 LTBP3 FBXO27 CORO2A DAG1 SEMA3B HAS3 SYT7 LAMB2 MSLN TAPBP ZMIZ2 SYNPO COL8A1 SLC37A2 FHOD1 CERCAM RARG NRP2 ATP8B1 SQOR RAB38 CLIP2 SLC46A1 PLEKHG6 PLP2 SEC14L2 AFAP1 SLC44A2 ASAP1 NTSR1 MAP3K12
Column: supp_gad.306241.117_Supplemental_306241_TableS1.xlsx-Downregulated-134_common_genes
Caption: Supplemental Material

Genes (649): BTF3L4 TLL1 ADM YPEL5 UPK1B SFRP1 EID1 PIK3C2G PPP1CB CHMP1B GLTP TPRG1L HLA-G SMIM10L1 RPL26 GRHL3 DCP2 PNRC2 TDG TGM1 TMEM59 KRR1 AFF4 SOX4 MGAM PDHX IGFL2 IFI44 ULBP1 H1-2 ERRFI1 UHMK1 MARCKS CD2AP IFI6 CDK6 PAM PLXDC2 PGK1 YWHAZ SESN3 SEMA7A DCN RRAGD TMEM245 FOSB KRT6C LIMS1 THUMPD1 PERP TCTA PHLDA1 KRT16 SLPI DSP NCOA2 SESN2 PBXIP1 LRFN1 EGFL7 RPS29 TMEM135 PPFIA4 IVL SUGCT DEPDC7 LAMTOR5 PRR9 SULT2B1 POSTN FRMD8 ITPRID2 ABCA12 FNIP1 GPRC5A SRPK2 SNN SLC25A30 KRT23 RPS27L KANK4 DPCD FLRT3 SESN1 PURB TMEM64 UBE2E1 NDRG2 E2F3 FTL CSTB SLC6A14 GXYLT1 PLEKHB2 CRCT1 CHIC1 PROS1 TMEM45A RPS21 PGM2L1 SPRYD4 SP110 STON2 FGFRL1 TAF9 PHACTR3 SIK1 CHMP2B DNTTIP2 AGBL5 MX1 SLC46A3 NIPSNAP3A MAP9 DBT IFITM1 LPAR6 MAP3K2 HHIP BCHE EFNB2 ODC1 CDIP1 NFYA ASF1A SERPINB5 MECOM PLA2G4E CITED2 ELOVL4 MLF1 REST IFI27 FBN1 FAT4 TOB1 CCDC80 DNAJB4 C6orf120 C1D GLS TENT5A SPRR1B GSTO1 DDX60 USP46 NKAPD1 NDN NDFIP2 PTGS2 KRT31 ARL15 TUSC2 SAR1A DDT ADGRL2 AKR1C3 TAF11 RASA1 NDST1 SULT1E1 HOXA10 IPPK EPOP IL1RAP KRTDAP FTH1 ZNHIT1 GATA3 VASH2 IL36RN TFRC TBC1D23 AK4 AVPI1 AK3 STX12 AKR1C2 CYBA CMKLR2 RAB12 POU3F1 ITM2C INPP4B ALDH3B2 NPNT PDLIM5 HK2 ALDH5A1 CBX6 RGMA LURAP1L GALNT5 KLF5 UTP3 VAMP3 DUSP3 IGFBP4 CASP1 IL33 TGFBR2 ADAMTS1 HSDL1 NDUFS5 HSBP1 C11orf58 HERC3 ZHX1 CAMK2D NYNRIN SLC19A2 GTF3C6 ROS1 SF3B4 RAB18 LHFPL2 AASDHPPT NPEPPS TPT1 GASK1B SLC7A2 FAM199X PALMD FOLR3 CBLB SECISBP2L METRNL HOPX DNAJB14 MEX3A KRTAP2-3 ITGB8 RGS2 FABP5 EGR3 COX7C BEX3 SRRM3 CA2 FIBIN SERPINB13 NDUFAF8 B2M GSTM3 EZR MPZL3 MRPS21 SLC2A1 NOP10 SPINK6 TMEM38B CDH1 RPL36AL GJA1 BBS5 MAPK1IP1L SERPINB7 DUSP1 SPRR1A CACUL1 C5orf24 TSC22D2 ZPLD1 NEFH P3H2 MCL1 LPP OXSR1 MORF4L2 TMEM165 SAMD9 NID1 CTSK GBP1 H2AC6 VAV3 KLHL24 ZNFX1 HOXC10 DNAJB1 RPS11 SAMD9L BRI3 TXNIP KRT78 MACC1 MAP1LC3A SLC25A38 TNFSF9 ATRX MRAS C6orf141 SYNE1 RNF141 ZNF107 RAB11FIP2 HOXA7 SCARB2 RREB1 MAL2 ENTPD7 DNAAF11 H2BC5 CALD1 CDKN2B ZNF365 LBH PODXL2 ZNF254 CDK14 GNAI1 MOAP1 LACTB NDUFC2 LAPTM4A SCEL ARPC5 VASH1 MPLKIP CHMP5 ARL8B MLLT11 CXADR MAF BMAL1 SOX6 DCTN4 AMIGO2 CHKA RIGI SLITRK5 SOWAHC MCTP1 CPEB2 KIF13A DICER1 VCAN COXFA4L2 PDK1 ARMCX1 EMC7 TMSB4X BRWD3 IL18 SPRR2G AOC2 PRKG1 PITPNC1 AKAP12 SERPINB2 SNRPE GJB2 FKBP14 C1orf74 UBAP1 DNAJB9 LRRIQ1 MPRIP HS6ST2 CCNG1 GID4 PTHLH ARF6 NACC2 NUPR1 VPS37D DNAH7 CFL2 MXD1 PIK3IP1 SELENOP MARCKSL1 SH3BP5L SEC61B SEC61G EIF1AX PPM1K MAP1LC3B NECTIN4 GLIPR1 ATP6V1F MXI1 EIF4EBP2 SLC13A5 CD86 COL4A5 RORA GBP6 SPACA9 TAF13 TXNDC17 TUBA1A CDC37L1 VPS4B ATP5ME RARS1 EAF1 PDPN RAET1G RAB8B BAZ2B CD24 ADGRL3 DCBLD1 PLK2 DSTYK CDR2L CDKN1A OSTM1 NDRG1 ULBP2 KRT17 IFIT1 TERF2IP TSPYL5 NAP1L3 BLOC1S6 FLOT1 HIGD1A PALLD UBA6 ATOSA DAAM1 IFIT3 YWHAG MINDY2 CPE G0S2 RAB11FIP1 MRFAP1 DECR1 HSPB8 DPM3 CWC27 C22orf23 HIF1A PARP9 JUN ARRDC4 MITF RPL35A GPC4 UBL5 TUFT1 SGK1 PI3 LMLN MIER3 STAT1 PTPN14 ATP6V1G1 BTG1 ATP8B2 TRUB1 DSC1 COPS9 CLDN1 AASS S100A8 DNAJA1 RBM8A ATP5MK LIFR VAMP7 PBX1 SORT1 PTPRK UBE2E2 ARLN C1orf116 CDC50A CHD7 PRKAB2 NR2F2 SLC7A8 SH3BGRL COX20 TCF4 RALA DSC2 HHAT NSA2 TAGLN LRIG3 PPP3CA CTSF ACKR3 MN1 KITLG NEK6 BET1 HSH2D PYGO1 NIPSNAP2 RP2 RSAD2 TMT1A C5orf15 C2orf69 SLC30A1 CDH10 IFNK ZNF711 KRT34 NALF2 BCL11B RPL13A PTP4A1 CSNK1G1 YOD1 PMPCA CFAP57 SERINC1 GPC6 ICA1 ADAMTS9 EPHA4 IGFL3 NDUFA1 TMEM167B KLF4 ZNF750 FAHD1 KYNU SPTY2D1 TMOD3 DYNLT3 FAM174A ETNK1 NEFL MFAP5 EPB41L3 CD55 CLTB PDGFC RAP2B RND3 IPMK HES4 DMAC1 TMA7 MRPL50 STARD3NL NDUFB2 GALC NREP FAP EREG ATXN7L3B C6orf62 ADAMTS15 TOMM5 RBM41 EPHB3 IFIH1 ATP10B OAS1 CACNA2D1 PRICKLE2 MEX3B NAA20 MFAP3L MTAP RAPGEF2 OGDHL UBE2W NEMF ADGRF4 DIXDC1 DSC3 ZMYM2 VGLL3 NAP1L2 ZMAT3 IL1RN RPS20 TOM1L2 RHOBTB1 TIGAR CYCS KBTBD8 STK38L MYO6 HES7 TSNAX CBX4 SREK1IP1 TP53INP2 CALML3 SATB1 GRHL1 IKZF2 DNAJB2 FAT1 ZNF91 H2BC12 GHR PEX3 STC2 MX2 LGALSL HS3ST1 SYT14 LYPLAL1 SERPINB3 IRS2 RPS18 FLNC GULP1 NEK7 FBXL20 FAM234B OAS2 ZMYM5 ELL2 PLA2G4A KRT10 XAF1 RPP14 DSG3 ISG15 KRT6A TFAP2B MAP2 EIF2AK2 IRF6 PLSCR1 SAMTOR DSG1 SPAG16 VLDLR SCAMP5 ABL2 RUNX1 TMTC1 SLC38A2 FILIP1L POLR2K COX7A2 GOPC RPS27 TP53INP1 TNFSF10 CYP26B1 IFI44L ZNF503 TAF7 DNAI3 ETS2
Column: supp_gad.306241.117_Supplemental_306241_TableS1.xlsx-Upregulated-Genes_increased_with_shKMT2D_in_NHEKs_p_0_1
Caption: Supplemental Material

Paper: PMC5830930 (part 4 of 5)
